Paper: PMC8117764
Gene lists read by software from the paper's tables and supplementary files (Rummagene). Names were converted to human gene symbols, whatever the organism studied; row order is not kept.

Column: AEM.01841-20-s0001.xlsx-Proteins-Unnamed_22
Caption: Supplemental file 3
Genes (14): ALB FGB HRNR KRT1 KRT10 KRT15 KRT2 KRT26 KRT5 KRT7 KRT81 KRT9 PRSS1 TF
